Paper: PMC10863104
Gene lists read by software from the paper's tables and supplementary files (Rummagene). Names were converted to human gene symbols, whatever the organism studied; row order is not kept.

Column: 12974_2024_Article_3039.nxml--Gene
Genes (14): LAMP1, CTSD, IL6, TGFBR1, GRN, P2RY12, ATP6AP2, LGALS3, CXCR1, GAPDH, TMEM119, CTSB, PLIN3, LAMP2
